Gene lists read by software from the paper's tables and supplementary files (Rummagene). Names were converted to human gene symbols, whatever the organism studied; row order is not kept.

Genes (23): ZDHHC18 ZDHHC7 ZDHHC12 ZDHHC19 ZDHHC4 ZDHHC17 ZDHHC21 ZDHHC5 ZDHHC13 ZDHHC24 ZDHHC1 ZDHHC2 ZDHHC14 ZDHHC9 ZDHHC16 ZDHHC23 ZDHHC6 ZDHHC22 ZDHHC15 ZDHHC20 ZDHHC8 ZDHHC3 ZDHHC11
Column: mmc14.xlsx-Supplementary_table_2-Unnamed_1

Paper: PMC10844977
